Paper: PMC8807629
Gene lists read by software from the paper's tables and supplementary files (Rummagene). Names were converted to human gene symbols, whatever the organism studied; row order is not kept.

Column: 41408_2022_617_MOESM1_ESM.docx-0-Long_survival_vs_short_survival
Caption: the third set of 60 genes was used to predict SL and SS. Table **S1**  Supplemental file
Genes (17): AHI1, AMER1, ARID1A, ARRDC4, COL3A1, DUSP22, FLI1, MAFB, MB21D2, PPP2R1B, PRCC, SDHB, SLCO1B3, STAT5B, TFE3, TPM4, XRCC6

Column: 41408_2022_617_MOESM1_ESM.docx-0-Long_survival_vs_short_survival_1
Caption: the third set of 60 genes was used to predict SL and SS. Table **S1**  Supplemental file
Genes (17): CTNNA1, DLL1, EPHA5, ESR1, FGF10, FGF19, FGF2, GOLGA5, KDR, KIT, NUTM2A, POU5F1, RABEP1, TACC2, TBL1XR1, TLR4, VEGFD

Column: 41408_2022_617_MOESM1_ESM.docx-0-Long_survival_vs_short_survival_2
Caption: the third set of 60 genes was used to predict SL and SS. Table **S1**  Supplemental file
Genes (16): CANT1, CD274, CIT, CTNNB1, DUSP22, EP400, GSTT1, HIF1A, LINGO2, MMP9, NODAL, RALGDS, RCSD1, SS18L1, SUZ12, TRIM33

Column: 41408_2022_617_MOESM1_ESM.docx-0-Long_survival_vs_short_survival_3
Caption: the third set of 60 genes was used to predict SL and SS. Table **S1**  Supplemental file
Genes (17): CTCF, DUSP26, EDIL3, ETV5, GPR34, GRM3, HMGA1, HRAS, MB21D2, MGMT, NCAM1, SS18, SSBP2, SSX1, STK11, TERF1, YY1AP1

Column: 41408_2022_617_MOESM1_ESM.docx-0-Long_survival_vs_short_survival_4
Caption: the third set of 60 genes was used to predict SL and SS. Table **S1**  Supplemental file
Genes (17): AKAP9, BACH2, CD22, CDK6, CHEK2, DNM2, DUSP9, ETS1, FGF3, HAS2, LAMA1, MYC, ROS1, SH2D5, SIN3A, SSX2, STAT6

Column: 41408_2022_617_MOESM1_ESM.docx-0-Long_survival_vs_short_survival_5
Caption: the third set of 60 genes was used to predict SL and SS. Table **S1**  Supplemental file
Genes (16): ARID1A, ASXL1, BAX, BRCA2, CCNB1IP1, CDK7, CTNNB1, DGKI, DKK4, DLEC1, FGF19, FUS, GAB1, MAPK1, SORT1, TBL1XR1

Column: 41408_2022_617_MOESM1_ESM.docx-0-Long_survival_vs_short_survival_6
Caption: the third set of 60 genes was used to predict SL and SS. Table **S1**  Supplemental file
Genes (17): AMER1, BCL7A, BIVM-ERCC5, CDC14A, CDC25A, CEP57, DCLK2, DEK, HDAC3, HMGA1, MGMT, MUTYH, PPP3R2, RCSD1, RPL22, SS18L1, TOP1

Column: 41408_2022_617_MOESM1_ESM.docx-0-Long_survival_vs_short_survival_7
Caption: the third set of 60 genes was used to predict SL and SS. Table **S1**  Supplemental file
Genes (17): AFF1, ARNT, BDNF, CARS1, CDK5RAP2, CRADD, FH, ITGA5, LHX4, LMO7, MIB1, RB1, RET, SSBP2, SSX1, TLL2, WNT7B

Column: 41408_2022_617_MOESM1_ESM.docx-0-Long_survival_vs_short_survival_8
Caption: the third set of 60 genes was used to predict SL and SS. Table **S1**  Supplemental file
Genes (18): ABCC3, BCL2L2, CDH1, DGKI, DUSP9, ETV6, MAFB, MAGED1, MIPOL1, MYBL1, OLR1, PRKCD, SIN3A, SNX29, SRSF2, SS18, SSX2, TAFA2

Column: 41408_2022_617_MOESM1_ESM.docx-0-Long_survival_vs_short_survival_9
Caption: the third set of 60 genes was used to predict SL and SS. Table **S1**  Supplemental file
Genes (16): CILK1, CIT, CREB3L1, DOCK1, FCGR2B, HECW1, ID3, LTBP1, MAP3K6, MELK, MLLT10, POFUT1, PPP3CC, PRG2, RABEP1, SPP1
